Paper: PMC3366937
Source: Rummagene, which extracts columns of genes from supplementary tables. Genes are given as human symbols even where the study used another organism, and not in the table's order.

Column: pone.0038538.s003.xlsx-hitMetaGWAS1000G-Locus
Caption: significant at the 7.4×10−9 level, consistently associated with VT across the two GWAS samples (**Table S1**)  Genome-wide significant (p<7.4×10–9) SNPs associated with VT risk in a meta-analysis of two imputed GWAS datasets. Results are shown in a separate EXCEL file (Table S1). Beta: log Odds Ratio for VT risk associated with the A2 allele SE: Standard error of the beta coefficient r2: imputation quality control coefficient.(XLSX)  Click here for additional data file
Genes (10): FNBP4, CELF1, PTPRJ, NUP160, F5, ABO, MYBPC3, SPI1, KBTBD4, F11
